Paper: PMC7105197
Source: Rummagene, which extracts columns of genes from supplementary tables. Genes are given as human symbols even where the study used another organism, and not in the table's order.

Column: main.nxml--Gene_names
Genes (12): AKT1, APOE, FOXO1, FOXO3, GH1, IGF1, IGF1R, IGF2, INSR, IRS1, PON1, TP53
